Paper: PMC9716205
Source: Rummagene, which extracts columns of genes from supplementary tables. Genes are given as human symbols even where the study used another organism, and not in the table's order.

Column: JCMM-26-5901.nxml--TRMs
Caption: could be related to both signalling and transcription. As seen in Tables 1 and **2**  Summary of the characteristics of the top seven TRMs by targeted sequencingNRAS/KRASCEBPATP53FLT3CBLPTPN11RUNX1Total
Genes (6): CEBPA CBL FLT3 RUNX1 TP53 PTPN11
